Paper: PMC11816154
Gene lists read by software from the paper's tables and supplementary files (Rummagene). Names were converted to human gene symbols, whatever the organism studied; row order is not kept.

Column: cancers-17-00431.nxml-Table_4-Scheme_1
Genes (11): CD274, CD38, CTLA4, CXCR4, ENTPD1, ERBB2, MUC1, NCAM1, NT5E, PDCD1LG2, THY1
